Paper: PMC9822106 (part 62 of 178)
Source: Rummagene, which extracts columns of genes from supplementary tables. Genes are given as human symbols even where the study used another organism, and not in the table's order.

Column: pcbi.1010761.s009.xlsx-Epi_GEMs-V465
Genes (49): GCA, TRIM58, ADM, ZSWIM6, DCLRE1C, RABEP2, LAX1, KMT5C, ZNF148, PIK3CA, TRIM14, NMB, NBPF3, TOP2B, DNASE1L3, PRRC2A, CSTF2T, ARHGEF9, SC5D, MINDY2, VILL, EREG, WDR48, BTG2, DDX60, PARD6A, GOLGB1, MED1, SULT1A3, PDLIM4, SBK1, GSTP1, MT1E, KCTD7, C3, PLEKHF2, COQ7, CXXC1, CTSV, U2AF1, ANKS3, NAALADL1, SPRY1, FOSL2, BEST1, MMP1, YTHDC2, C2CD3, SEC23A

Column: pcbi.1010761.s009.xlsx-Epi_GEMs-V466
Genes (44): HYCC2, CCR7, FEM1B, VPS37B, ZNF217, RNPC3, SP1, PLBD1, AMPD3, CAVIN1, TULP4, ITGB8, CACUL1, TINAGL1, XIAP, AKR1C2, SPRY1, SPTLC2, COL1A1, PSPC1, FOXK2, SPARCL1, CUL4A, FES, CFB, STX11, UBR5, S100B, IST1, SDCBP2, DPT, NBR1, GMFB, ARID2, TRIM33, SUSD6, IRF2BP2, ZNF141, ITGB6, PPP4R3B, KPNA6, CNPPD1, TPM2, PRF1

Column: pcbi.1010761.s009.xlsx-Epi_GEMs-V467
Genes (46): NPLOC4, ZFR, HPS1, AQP3, LETMD1, SCAI, ERGIC1, NBN, PRCP, ZNF28, ADRB2, C3, GPX2, SNX18, PAEP, HSPA2, KDM6A, TAGAP, IFNG, TK1, LIMA1, TMEM191B, ATOSA, CLK4, AGFG1, NMB, NR1D2, SESTD1, CHI3L2, SRGAP2, NOL12, RTP4, EPS8L1, RABGEF1, MMP14, ASNSD1, MDM2, CLDN5, BBS9, PTGR3, RAB3GAP2, TRPS1, SLC35A3, PHACTR4, ZNF92, MAP3K5

Column: pcbi.1010761.s009.xlsx-Epi_GEMs-V468
Genes (47): C1GALT1, ZNF551, SPTLC2, CHORDC1, SLCO4A1, FBLN1, GXYLT1, IRS2, ITGAE, SPINT1, MIGA1, AKT2, TREM1, SH3BP2, NR4A1, USP11, TRMT10C, GPR146, CYSRT1, MCM9, TRMT13, TMEM127, ALOX5AP, MPRIP, BAG5, SECTM1, PRRX1, SLN, SNX9, CNOT8, SSBP3, ATG16L1, WNT5A, ARB2A, GCA, F3, RNF14, PSTPIP2, ELMOD3, HBB, NAB1, GPATCH2L, SORBS2, FCHSD1, TPD52, KANSL2, TRIB2

Column: pcbi.1010761.s009.xlsx-Epi_GEMs-V469
Genes (43): TNPO3, YJU2B, AKT3, SLC35E1, ARID1B, MAP3K8, PUS7L, UGCG, LDLRAP1, PPIF, C3orf62, PSPC1, UBE3D, RNF39, ZNF595, HERC4, KANSL1, RERE, SUGP2, GPD2, OPA1, TFDP2, MATN2, EIF5A2, BMPR2, MIB1, CAPRIN2, IGF2R, GNAQ, METTL22, INTS3, ETV7, PPM1A, SDC4, CERT1, ISLR, DHX40, PLAC8, AKAP10, SDC2, ZNF775, JAG2, ZNHIT6

Column: pcbi.1010761.s009.xlsx-Epi_GEMs-V470
Genes (44): NRF1, GCHFR, IL1RN, PDP1, EFEMP1, STN1, EAF2, ARHGEF7, PIAS3, DEFB4A, ST8SIA4, BTLA, CACNA1A, PLAT, NCOA4, TRIM46, ZBTB24, SFR1, PAK1, DNAAF2, MARK2, RASSF7, CSRP2, SLC25A38, CUL2, PTPRS, BAZ2B, CNST, SERPINB8, TMEM41B, IL13RA2, PGAP6, PRRC2B, BMPR2, ARFGEF1, PIM2, RABEP2, PPFIA1, LTC4S, AP5M1, RASSF3, NCOA3, RAD9A, IVL

Column: pcbi.1010761.s009.xlsx-Epi_GEMs-V471
Genes (45): TMUB2, SLA2, PALMD, CCDC174, COL6A1, ADGRL4, TSGA10, NUDCD3, HYCC2, RAP1GAP2, HEATR3, SGSM3, GLE1, CITED2, SMG6, UNC13D, DIP2B, PCIF1, TBC1D15, CRY1, KLHL21, PLIN2, RAB9A, PDLIM5, PSMA6, SPOP, BKGD, SBNO1, HS3ST1, EGR3, ZNF793, EML4, ZMYND11, RADX, ABLIM1, PPFIBP1, KDM4C, ANKRD17, TIPE1, UBE3D, DTX3L, EPCAM, APOLD1, SCO2, MPRIP

Column: pcbi.1010761.s009.xlsx-Epi_GEMs-V472
Genes (47): LY6D, COL5A3, NABP1, RPRD1A, RYBP, DDIT3, PAEP, TENT2, ARL4A, PLEKHM1, IGFBP4, CITED2, TRIM33, FAM199X, PTPRS, ZCCHC24, ADGRG1, PHACTR1, NOTCH4, CR1, MAP1LC3A, SYNJ2BP, COG3, CUX1, RBM10, EML2, TRIP12, NACA2, TXNIP, NIBAN2, TNNC2, KAT6B, NPDC1, TNFRSF13C, RAB11FIP1, RNF6, GAPVD1, JMJD6, SLF2, DEGS2, EPHA2, MSRB1, REXO1, DTX3, CDK6, DNAAF1, SCAMP4

Column: pcbi.1010761.s009.xlsx-Epi_GEMs-V473
Genes (42): PFKFB3, MFAP5, DRAM1, SLC4A7, LLGL2, DUSP18, SFR1, AP2B1, TRMT10C, SLMAP, RORA, TOR1AIP2, RYBP, RLF, MED13, ALDH2, PROCA1, CUL5, SIRPA, ARID2, ZNF615, LCOR, MOAP1, ARL8A, STXBP2, ARMC7, ADH7, IL6ST, PRAM1, AP1G1, YJU2B, CACUL1, PPP4R3B, EMP1, LAIR1, TOR4A, TPM2, ARK2C, APOL2, STIM2, ISG20L2, RAB31

Column: pcbi.1010761.s009.xlsx-Epi_GEMs-V474
Genes (47): NOMO3, HPS4, CLN3, ZNF414, RNF113A, H3-5, PHLDB3, SDR16C5, C1orf56, WIPF2, GTPBP2, TLK1, PDE7A, ZBTB44, SLC25A37, SAMSN1, ADIRF, SP3, RANBP6, ITGAE, IPCEF1, CCDC50, TMEM80, SCAF4, CALD1, ZNF394, PATJ, LFNG, HYCC1, ANKRA2, CLDN4, B3GNT2, NQO1, FBXO32, CCSAP, IFITM10, NEDD1, METTL17, ITPKB, RHEX, FAM167B, BACE2, NFKBIB, B4GALT1, LAMB3, ITIH5, FRYL

Column: pcbi.1010761.s009.xlsx-Epi_GEMs-V475
Genes (42): SP3, CD74, RIPK2, UPK1B, KIFC2, ZNF468, SNX9, NPDC1, MCRIP2, NUP50, TBPL1, BAZ2B, NCOA4, IRF2BP2, WDR73, DGKQ, KLF10, GBP1, KIAA1143, BAMBI, UBA7, PLPP3, COP1, TAB2, UBXN7, RCOR1, SEC24C, NFIL3, IFRD1, SMARCC2, EFNA1, PGBD4, RFX2, SFSWAP, CC2D1A, ZNF12, ARID3A, MSC, OSBPL11, H4C5, ARID1A, DNAJC5

Column: pcbi.1010761.s009.xlsx-Epi_GEMs-V476
Genes (46): SERPINB9, ZBTB7B, URI1, STAT6, ACTR3B, ZNF281, LPAR6, SMNDC1, FGFBP1, CLDN7, UBE2S, FILIP1, PAXBP1, TENT5A, EFNA1, TTF1, PDE4D, MTRFR, RCHY1, SAMD10, HELZ2, CEP126, SMCHD1, MYCL, NUPR1, ETV2, PPP1R15B, TSHZ2, RERE, NEK5, EFR3A, HOXD8, MYD88, SBNO1, CEP170, LYRM9, STC2, RBBP5, ZNF280D, APOLD1, VSTM1, GPAT4, CCDC32, MXI1, PTN, NUDT16

Column: pcbi.1010761.s009.xlsx-Epi_GEMs-V477
Genes (48): TBX1, MLXIP, ASCC3, EXOC6, SERTAD2, KHDC4, DCUN1D1, MAST4, FGFBP1, SMPD1, FOXK2, BCL2L11, KRTDAP, CFD, LGALS1, KBTBD3, ZFC3H1, XRN1, ZEB2, PIGA, HBB, LPL, SLC9B1, SLC30A7, ARL17A, ZNF780A, RBP1, RFNG, SESN3, BDP1, SAMD9, PRKCA, TPM1, B3GALT4, C3orf38, ITGAE, XAB2, TGFBR3, TOP3A, PTBP2, TCHP, H2BC5, LTBP4, PPP1R10, C1GALT1, NCOA7, NKD2, NF1

Column: pcbi.1010761.s009.xlsx-Epi_GEMs-V478
Genes (44): BRD3, RAB21, TRIM25, CYB5D2, TRAF1, FRMD4B, GATAD2A, TUBA1C, SYNJ2BP, DUOX2, EED, COLGALT2, UPK1B, ELK4, GALNT7, MICA, KMT5B, FKBP4, ELL, SSBP2, ZNF432, MALT1, LGMN, HES1, RNF43, MUC1, WASHC1, AGK, RAB3GAP1, MX2, CD3G, SWT1, RCHY1, MLLT3, DHRS3, FAM110A, ADNP, FAABTP, FAM91A1, VPS13D, LCAT, CKLF, HK2, DDIT3

Column: pcbi.1010761.s009.xlsx-Epi_GEMs-V479
Genes (43): SQLE, SIK3, SYS1, CARNMT1, IGFBP2, RIC3, EMILIN2, DUSP23, MFSD11, TBC1D10B, PLOD2, VIRMA, YJEFN3, SRGAP3, APOBEC3G, TFDP2, STAB1, PYROXD1, ZC3H18, MS4A7, SRF, DCN, GIGYF1, ZNF222, KIF21A, RPRD1A, RCOR3, ZNF502, TSHZ2, RXRB, VPS8, PDS5A, MINDY2, NAA30, VCL, POFUT2, FAM110A, STK11, CTSB, SOAT1, FAXDC2, MTRFR, DLC1

Column: pcbi.1010761.s009.xlsx-Epi_GEMs-V480
Genes (46): ZNF792, ZNF514, S100A11, SLC25A36, PIGA, KMT2B, APOBEC3A, CXXC1, IGFBP6, CCDC80, XPO1, NOL12, APPL1, GTF2B, ZNF687, VIRMA, TBPL1, ASF1A, RIN2, CAVIN3, USP47, DYRK1A, TM7SF2, EGLN1, TLE1, TTYH3, MANBA, FHL3, RELCH, CAMK2D, ASB1, KLF7, SPINK2, LIMA1, S1PR5, FBXO3, GTF2IRD2, FUT4, WDFY2, PLPP5, DNAJB4, FXYD6, MAP9, KMT2C, CXCR5, TTC39B

Column: pcbi.1010761.s009.xlsx-Epi_GEMs-V481
Genes (46): MEST, SFI1, ZNF431, TSLIG3C, TCF7, DSG3, FCHO1, FBXO3, ACTA1, LHFPL6, XYLT1, BST1, CAPN3, ASCC3, ASCL2, C2orf68, PLEKHN1, GSE1, MICU2, FNDC3B, CLEC11A, DIS3L2, TPPP3, PPP3R1, ACTA2, NIPBL, PYGL, PHF3, MAN2A2, WDR26, DICER1, GAN, TPP2, GMFB, ACSL1, GADD45A, CFL2, TMEM80, FBXO48, TSLIG2, AFAP1L2, KANSL2, STX16, DES, ITPRIP, GBP3

Column: pcbi.1010761.s009.xlsx-Epi_GEMs-V482
Genes (40): YBEY, SH2D3A, FBXO3, PLOD2, KLHL15, PGD, LYRM7, TBPL1, TTC39B, HOPX, USP25, CNOT11, EML4, MRPL53, MROH1, STAU2, ATF7IP, DTX3L, KIAA0513, KLC1, AHR, TXNRD1, GRAMD4, DENND2D, CHD7, C2CD5, FOXN2, CDK11B, RNF141, PFN2, SPHK1, ZNF148, STAT6, MNDA, PRICKLE4, POLR2M, CDK11A, H3C10, CDK1, MLKL

Column: pcbi.1010761.s009.xlsx-Epi_GEMs-V483
Genes (46): PROB1, NBN, OASL, ANKH, LRRC8B, NFKBIB, COL1A2, C19orf33, TXNIP, THY1, ZNF638, HERC2, CCDC82, NAB1, HSPG2, SLC2A1, ADNP2, CAVIN3, APOBEC3C, PARD6B, DENND2C, YBEY, C2CD4B, TMEM131, MRPL10, SNX18, TATDN2, GRN, MPP7, ZNG1E, MRPL1, PGF, DLG1, GTSF1, RAB30, OTULIN, LAMB3, NHSL2, VPS26B, ECHDC2, DDIT3, ZNF117, CUX1, AKR1B10, RAF1, SELP

Column: pcbi.1010761.s009.xlsx-Epi_GEMs-V484
Genes (41): TCF4, GAN, G0S2, CREB1, PTGES, LBH, SBNO1, TMEM167B, CRYAB, KLK6, CHD7, ST6GALNAC6, RBM14, KICS2, RPS29, UQCC5, NBPF10, CCDC186, TRIM13, TGFBR1, BST1, RDH13, CNPPD1, ZNF14, PMEPA1, PRMT7, BAG3, PCYT2, MROH1, SGMS2, EPHA2, HELZ, ADGRG1, RELL2, PCLAF, XAB2, ZKSCAN1, ANKFY1, AP3M1, GSE1, TAOK1

Column: pcbi.1010761.s009.xlsx-Epi_GEMs-V485
Genes (42): WDFY1, HMGCR, KLF8, ZBED4, AGL, SNX9, CCDC142, MDM4, NEDD1, IER5, TF, XPO6, ZBTB43, ETS2, CPVL, FAM53C, DUOXA2, IL1RN, QTMAN, TMED5, NOTCH1, N4BP1, CGRRF1, PRMT2IP, ITPK1, SENP6, PLEKHA1, PPP1R10, KCTD13, BDP1, RHOB, IGF1, MPZL3, HYAL2, NIPAL3, KRT6A, ADAM17, UBXN11, UBXN2B, PIK3C2A, CDKN1C, HK2

Column: pcbi.1010761.s009.xlsx-Epi_GEMs-V486
Genes (46): IL33R, DGKE, KDR, STARD4, REL, TMEM127, ATXN1, MX1, UPP1, TREM2, KLRC2, CACUL1, SLC4A7, SLC38A10, TFRC, TUBGCP6, HEY1, DAPP1, PPP2R5E, NBL1, EPS8, ARHGAP35, RHOV, PTGER4, KIF2A, FLVCR2, RIPK2, SOCS1, SLC35E2B, STARD3, TAOK2, SFT2D2, MTMR9, PITX1, TOB2, GAN, FMO4, ZBTB18, DDIT3, TLNRD1, DCAF8, MXI1, GABARAPL1, ZNF518A, IGFBP4, FAM184B

Column: pcbi.1010761.s009.xlsx-Epi_GEMs-V487
Genes (45): RDH11, FLCN, OXR1, AP1G2, CLDN1, NT5C2, TGFA, ZBTB35, CCNT2, TTC32, ZNF638, BIRC3, ANKHD1, MAFB, DYRK2, GGA2, ACTC1, LAPTM4A, FBXL5, TRMT1, ATG14, GTPBP2, LYPD3, SBNO2, SERTAD3, PLK1, AGK, KIN, UXS1, LPAR6, IL6ST, YPEL2, PRKX, TMEM168, CASP2, PUM1, CHERP, SEC23A, CSTA, SMARCA2, RBM34, SLC18B1, CUL9, GEMIN7, ARHGEF37

Column: pcbi.1010761.s009.xlsx-Epi_GEMs-V488
Genes (44): DSC2, DDIT3, PPP4R3B, STK38, FHL3, NABP1, SYMPK, CP, ZNF562, PPM1K, UBA7, ARHGEF37, TTC39B, ZNF638, CLIC3, DUSP14, C20orf204, WDR54, WDR73, RECQL, RALGAPA2, DUSP22, LLGL2, ARL8A, CSTA, TOR1AIP2, ZKSCAN2, GATAD1, ZMAT3, CREBBP, PITX1, USP22, COL6A2, TUBGCP2, MRPS31, CCNK, MFHAS1, FEM1B, PPP1R15B, KLHL18, TRAF3, TUG1, EGFL7, CD74

Column: pcbi.1010761.s009.xlsx-Epi_GEMs-V489
Genes (46): TBK1, ADNP, AHNAK2, PRSS27, AXL, DUSP16, ENDOV, EPS15L1, PTAFR, TMEM176B, NAALADL1, TRMT10C, TMEM182, LRRK2, PLIN2, CUX1, KLF10, RALGPS2, RCOR3, APPL1, SPINT1, MYLK, CHORDC1, IFIT3, PPP2R5E, LRIF1, UBLCP1, SLC25A37, DNAJC10, ABR, ACKR1, HELB, CLIC3, AFTPH, FRMD8, KAT7, ATXN7L3B, ZBTB25, ZNF37A, KRT16, TPM1, SLC25A45, PROSER1, CLDN4, PEX6, ARB2A

Column: pcbi.1010761.s009.xlsx-Epi_GEMs-V490
Genes (47): HNMT, QSOX1, CBR4, DLG1, IKZF2, FEM1C, ASRGL1, THUMPD1, NAPEPLD, RCSD1, TLE4, TSPAN13, SELP, NECAP1, KLHL24, SNAP47, TUBB2B, BRD9, TAF8, SF3B3, SLC4A7, ZNF638, DOCK9, RAB9A, CCN1, CLMN, GPANK1, ZMYND8, WWTR1, MSLN, MRPL53, PFN2, IKBKB, NFIB, STXBP3, AXIN1, CLN8, REV3L, STAM2, KIF2A, HOXD8, RNF43, SLC38A12, PIGM, MLKL, XRCC4, PLEKHA1

Column: pcbi.1010761.s009.xlsx-Epi_GEMs-V491
Genes (45): STARD4, ORC2, NPL, CTSK, ADAMTS6, NUP210, MAFF, PGGT1B, NREP, HECA, ZNF585B, RC3H2, ANKRD36, DNAJB1, NIBAN2, MIEF1, SPRTN, PTHLH, EML2, ACAD8, DENND2D, ANKRD49, SF3B3, KRI1, DGKA, SPIB, SPHK1, GRHL1, POFUT4, PUM1, LETMD1, TNFRSF4, RTN1, CKLF, SERPINB3, ESYT2, COL14A1, TGFBR3, SLC71A2, MADD, NCF1, GABPB2, DLL4, NGDN, SMOX

Column: pcbi.1010761.s009.xlsx-Epi_GEMs-V492
Genes (44): MYBL2, SPINT2, MTO1, SH3BGRL2, STX12, NIBAN2, ZCCHC10, HOXD8, GPM6B, EHF, ACSL1, PSPC1, LRRC28, TCN2, PXN, TRIM23, CPPED1, UBR5, GALNT11, CD86, CBLL1, PAQR7, ATP6V0A1, ZNG1E, ALKBH6, ATG16L1, KRT8, JARID2, RAB27A, SLC14A1, PARP10, PLAT, ZNF688, KMT2C, RREB1, CCDC57, LIMA1, ZNF274, BROX, TLNRD1, DAGLB, TMEM176A, INPP4A, TNNI2

Column: pcbi.1010761.s009.xlsx-Epi_GEMs-V493
Genes (44): DAAM1, CA9, GPANK1, RYBP, CRIP2, PPIC, COP1, TIE1, MFGE8, TP53INP2, CD14, RTKN2, ARMH3, PPP3R1, RPL3, TRIM66, TRIB2, APPL1, MKLN1, PRR14L, APOL2, PLXNB2, TBC1D19, MCOLN1, PRICKLE4, RGS1, MTMR12, CCDC97, NTHL1, DCP1A, EMB, ZNF688, CPLX1, ADA, FGFR1, FSAF1, CDKN3, ACLY, FAM91A1, VPS53, OGFRL1, CNOT11, PDE4DIP, BASP1

Column: pcbi.1010761.s009.xlsx-Epi_GEMs-V494
Genes (45): SLC25A37, CYP1B1, HMGCR, ZNG1E, ASNS, COL6A3, ZNF865, GAS1, CTBP2, CCNK, H2AC25, ZNF107, NPTN, HMOX1, POLH, TP53I11, FSTL1, TOR1AIP2, DUSP2, MYL5, CLN3, TNKS2, CPT1A, ST3GAL1, SZT2, CD101, PHF3, STMN3, ID4, DYNC2I1, MPZL2, DSG3, ZNF518A, HGS, NIBAN1, LCN2, ZNF267, APMAP, KRIT1, NREP, ZNF182, GPD2, KIF13A, SCAF8, SLC25A24

Column: pcbi.1010761.s009.xlsx-Epi_GEMs-V495
Genes (46): SAMD9, NBR1, PRPS1, GNS, MBOAT7, RPS27, HAL, KLHL12, ZKSCAN1, KLF10, DIP2B, PROSER3, TAGLN, SPRR2G, CXADR, MACC1, B3GNT5, ORC4, TARS3, TMEM91, MMP9, P4HTM, RND3, MICU2, MAVS, SOCS1, GNB5, TMEM120B, UPP1, NCOA3, SYNE2, ANTXR2, HERC2, NBL1, GALNT10, SLC25A26, TRAF5, PDIK1L, RNF135, PPFIBP1, KRT14, LAMA3, NBN, MAP4K5, MED29, VPS8

Column: pcbi.1010761.s009.xlsx-Epi_GEMs-V496
Genes (47): SERPINE2, SERPINH1, KIF20B, CCDC146, CLEC7A, C6orf132, CAVIN2, ARFGEF1, CAPN15, CACUL1, ZNF75A, LGALS7, CLCA2, CEP57, CD69, FBXO9, TMEM40, AP5M1, STS, KIF22, CAMTA2, LYAR, COA6, CDKN2C, TSPOAP1, GOLGA8Q, COP1, NAB1, ZNF701, TNFRSF21, TMEM120B, TPCN1, COL4A1, TOR1AIP1, PNPLA2, EFNA1, UPK1B, PLOD2, VPS41, POLR2J2, PELI2, FCAR, DAAM1, GOLGA8B, KLRC1, GAS6, AP1S2

Column: pcbi.1010761.s009.xlsx-Epi_GEMs-V497
Genes (43): FNDC3B, CHKB, TMEM167B, EIF3C, FBXO3, ACOX1, TMEM65, TNFRSF12A, NSUN5, CLMB, TCIM, IER5L, RELL2, ZNF18, ZNF28, PEX1, INSIG1, MID1IP1, METTL15, TRMT10C, IFI6, DDX60, BDP1, CNPPD1, ACLY, SUPV3L1, SERPINB8, SLC12A6, MDK, ARHGEF6, RHOBTB3, MAU2, RALGDS, SEC23IP, METTL18, CDKN1C, TRIM66, COL3A1, MYL11, SNRNP48, FOXO3, ZNF121, TMF1

Column: pcbi.1010761.s009.xlsx-Epi_GEMs-V498
Genes (44): GARRE1, ANKS3, TANGO2, SGK1, CEACAM6, ZNF644, TXN, HOPX, ZNF683, DHRS1, CXCL6, NEIL1, FSTL1, DGCR2, RNF220, GOLPH3, GOLGB1, CUL2, RFX1, GGA2, HBEGF, LAIR2, ZSWIM8, ID3, SYNE1, ARIH2, WDFY2, ZBTB44, CTBS, CLEC7A, DOP1B, BMPR2, ZNF217, ZNF875, ARL14EP, MYO5A, DTNBP1, AZI2, PHKG2, MCM7, IRF7, TACC3, TLE4, MCOLN1

Column: pcbi.1010761.s009.xlsx-Epi_GEMs-V499
Genes (44): ADGRL2, FHL3, NUDT19, IP6K1, UBXN11, RDH10, APH1B, SERPINB8, STRN, WDR76, RAP2C, INPP4A, ZNF385A, ETNK1, THAP7, FAM24B, FILIP1L, PDE7A, SFI1, SYNC, CCDC7, CTBP2, IL1RN, SWAP70, IGF2R, WDR83, PLAC8, ELK3, ATF3, CLDN3, SECTM1, METTL15, DCAF8, NUP107, SYNJ2BP, EMP2, RFTN1, ZBP1, ARRDC2, NIPAL3, AP4E1, HGS, ZSWIM8, ME2

Column: pcbi.1010761.s009.xlsx-Epi_GEMs-V500
Genes (46): SOX4, SWAP70, PIAS3, RPRD2, AGO2, CUL4A, SETD5, CCNT1, PXN, SRCAP, ZBTB11, ICA1L, GSK3B, PTAFR, NCOA4, PUM2, SLX4, RAB4B, HS3ST1, SLC9A8, CDC42EP3, NUP58, TTN, TENT5A, KCNK5, SERINC5, CBR4, PIGG, MKLN1, TRIM41, ANKRD22, RASSF3, BCL11A, TRIM13, NR4A3, CD40, RAB20, IGFBP4, LETMD1, SOSTDC1, USP22, MDK, PALMD, VCPKMT, TACC3, TUBD1

Column: pcbi.1010761.s009.xlsx-Epi_GEMs-V501
Genes (48): AKAP17A, SYNJ1, DGLUCY, MIOS, DKK1, CASP10, MORC3, CWC25, DYNC1LI2, MKNK1, ZNF451, WHAMM, ASAP1, GSTM3, ZMYND8, FBXL3, MCM7, CAMK4, ERGIC1, MAP3K3, CITED2, ZNF770, NUDCD3, KMT5C, POLR2M, ARHGAP1, TMEM176A, TTC7A, PLEKHA1, PRR4, SP3, STAT2, CKM, GCA, CA2, RHEX, PPP2R5E, MAP3K11, DYNLL2, CCN2, NEU1, RAPGEF1, EDN2, CCND1, ADCY7, PIAS2, YPEL2, ACYP2

Column: pcbi.1010761.s009.xlsx-Epi_GEMs-V502
Genes (43): KHDC4, CCND1, TRIP12, DNAAF2, PLXNC1, TMF1, USP10, LRFN1, HERC2, ESYT2, CFAP20, PPP6R1, LRRC75A, DBF4B, SAA1, JAG1, CAPRIN2, ZDHHC6, BCL11A, HERC5, RND3, AGO4, C1orf21, AJM1, NSMAF, S1PR1, PARP10, HOXB4, SLC40A1, HEXIM1, CHRNB1, CEP78, TRIM59, EAF2, CCDC91, WARS1, RPRD1A, SRRT, SBNO2, DENND6B, RPS6KB1, IRF2BPL, BACH1

Column: pcbi.1010761.s009.xlsx-Epi_GEMs-V503
Genes (48): C6orf132, ATAD2, TNNT3, BROX, TCF20, SENP5, CNFN, CTSS, ZKSCAN1, UHRF2, KDM2B, HOMER1, S1PR1, ACSM3, SLITRK4, VAMP1, PGD, ZBTB22, USP33, OXNAD1, KLHL21, PRR5, BTBD7, CC2D1A, ATF7IP2, TOP3B, TCOF1, NUP50, PER1, SFR1, MSI2, TTF1, RIPK3, TAB2, NFKBIB, PEX6, ZNF740, PUS7L, DCAF8, TRIM14, CEP57, CENPF, HELZ2, SYTL3, TYROBP, TSHZ2, DOCK10, IDE

Column: pcbi.1010761.s009.xlsx-Epi_GEMs-V504
Genes (47): IGSF8, CFAP410, PKIB, EDEM1, DOCK5, SLC35A3, CDK5R1, SELENON, BTBD9, SPTBN1, RNF4, MYEF2, GCH1, DTX3L, SPARC, TVP23C, CALML3, LGALS9B, CCDC91, ANO6, CBR4, SCYL2, RNF216, SMCHD1, PLXNA3, SPINK5, RYBP, GON4L, S1PR1, ABHD2, TNNC2, EFNA1, TK2, PURA, ANO9, DGCR2, DCUN1D1, WDR54, NCOA3, ZFAT, R3HCC1L, KRI1, CNFN, FAS, TRIM66, CDC42EP3, EPB42

Column: pcbi.1010761.s009.xlsx-Epi_GEMs-V505
Genes (48): MKNK1, FGFBP1, ORAI2, MAL2, UTY, MED15, GOLGB1, AGAP6, GJA1, NXF1, HTRA1, RNF220, TRPM2, LGALS7, BRD9, GNB5, CD81, PLEKHA2, CDK10, ADCK1, ZFX, UBA1, RIF1, ARMCX4, GRN, LGMN, PEX39, OASL, KRT13, NPEPPS, GLYR1, PDS5A, ZNF296, DDX60, DCTN4, CCDC32, TAF3, TSLIG2, SRGAP2C, SRGAP3, IL12RB1, ANGPTL4, ETS2, YY2, FBXO3, CHN2, CWF19L1, APPL1

Column: pcbi.1010761.s009.xlsx-Epi_GEMs-V506
Genes (44): HEPHL1, SMAD1, SLC2A4RG, GNS, BCL11A, INSIG1, OSGEPL1, ARAP2, OPA1, AGO2, CACUL1, EP400, UBE2W, GLE1, CCDC28A, FICD, LPCAT4, RNF144B, JUNB, PDE4A, ZNF84, DPYD, CYP24A1, TIAM1, SC5D, TSLIG3C, ARSA, ATXN2, SCO2, ZNF324, EXOSC6, CWC25, TMEM176B, DUSP1, RC3H1, DSE, UPF3B, RDH5, MAPK11, DNAJC10, MED29, REXO1, NUP50, ZMAT3

Column: pcbi.1010761.s009.xlsx-Epi_GEMs-V507
Genes (44): GPR35, RAB1B, SORD, SIK3, NBEAL2, DST, CXCL14, MIDN, MBTPS1, ZSWIM8, DIS3, GALNT6, CUL3, FXYD6, SERPINB8, RAMP1, HPS1, TRIB2, NKRF, KRT6B, NPLOC4, OPA1, ULK1, WASHC1, SCAMP1, PSEN1, THUMPD1, PRCP, SETD7, GOLGA4, MLH3, COL7A1, ZNF792, ATP10D, BEST1, IL13RA1, JUN, ZDHHC2, TIAM1, KRT13, PUM1, NCF1, SAA1, CUL4B

Column: pcbi.1010761.s009.xlsx-Epi_GEMs-V508
Genes (41): SSTR3, MSI2, MTRFR, INSR, SLC38A12, ACOX1, LYAR, STX12, NIBAN1, EPAS1, GGA3, IFI44, LIX1L, SENP5, SFRP1, MTUS1, CBR4, FNDC3B, NAB1, MDM2, SRGN, KIAA1328, SUZ12, TUBB2A, VPS54, CLDN5, CNOT4, FAM53B, TOX, SPRR2D, ZNF148, ECE1, OAS1, CCDC174, SRPX, TNFRSF13C, SMARCA2, BTBD9, IFIT5, COL9A3, PSAP

Column: pcbi.1010761.s009.xlsx-Epi_GEMs-V509
Genes (46): SNX22, SLC36A4, GAB3, RIN2, CASP10, BEX4, PPWD1, CWC22, SFI1, BACE2, KIF20B, MTSS1, ZBTB49, CSAD, DHRS1, SLC25A37, MAGT1, GLCCI1, GTF3C1, SEC16A, P4HA1, RBM14, IFI44, TLK1, SKIC3, RRAS2, ZCCHC10, OXR1, PEX26, NPIPB4, RIPK2, PLEKHG3, AZI2, SNX9, MAP4K5, MX2, ITM2C, TAF1A, TSPAN1, MAP2K7, TMEM107, SELENOP, LPIN2, CCNG2, MARCKSL1, SWT1

Column: pcbi.1010761.s009.xlsx-Epi_GEMs-V510
Genes (45): MLXIP, MAD2L1, HMGB2, GPX2, DGKA, SENP5, CLDN3, PTPN12, TECPR1, LRRC75A, PHF21A, HGSNAT, PNPT1, SGSH, SRF, PPP2R2B, MAN2B2, TRIM73, HSPA1A, SLC18B1, HPS3, SPINT2, KIN, SGK1, WAPL, DGAT2, IRAK4, TPM2, LGALS3, COG3, AGMAT, GCA, NBPF3, RGS14, TTC33, EXOC1, RND3, ASB1, SLMAP, ARHGEF6, TAB2, DENND10, TBC1D15, NGDN, DGKE

Column: pcbi.1010761.s009.xlsx-Epi_GEMs-V511
Genes (46): SNN, ICAM1, STIM2, RFXAP, C2orf68, SOCS1, RNF170, WASHC4, IL32, FBLN5, RC3H2, RAB3GAP1, WAPL, ZNF148, TOP3B, PTGER4, CDK11B, SEMA3C, CNN3, DUSP2, FLT1, GGA2, PDS5B, FCF1, SLC33A1, TMEM60, PTX3, ADAT1, KLHL17, MFSD11, NSG1, NUP50, ZNF394, PNPLA8, SIK3, ZNF267, C1R, SLC25A38, SVIL, SMAD3, PCYT2, LY75, LGALS7B, TRIQK, SIRPA, ZNF211

Column: pcbi.1010761.s009.xlsx-Epi_GEMs-V512
Genes (42): MAN2A2, TRMT13, COL4A2, ALOX5, THAP6, MCOLN1, SGMS2, BACE2, GAS1, SAP30, TMEM87B, SLC8B1, FRAT2, MSLN, KCNMA1, UFL1, CCNT1, VPS37B, MRPL53, NLRX1, GAPVD1, HIP1R, GPX2, SMC1A, ZFPM1, ZNF217, DUSP10, OAS1, HENMT1, CLN8, KRT19, ZNF644, GPM6B, PPP1R3B, BEX4, PRPS1, C1S, TMEM41B, ITPK1, RHOB, PDS5B, ATP2B4

Column: pcbi.1010761.s009.xlsx-Epi_GEMs-V513
Genes (46): C12orf75, ETV6, SLC18B1, SNAI3, EZH1, SETD4, PTGR3, NR3C1, TMEM170A, SLC35A3, JMJD6, ACSS1, ZNF566, CCDC28A, ELK4, UPK1B, NFKBIB, SIGLEC7, CKLF, DICER1, COL3A1, SMYD4, ANK3, FBLN2, GGA2, PPM1F, C19orf33, PPIL2, SVIL, EEIG1, PARP12, SMG6, WDR5B, MORN3, PM20D2, MKNK1, B3GNT2, MAP3K11, C12orf42, NBAS, NLRP3, AMPD3, TNFSF10, ING1, RUNX1T1, STEAP1

Column: pcbi.1010761.s009.xlsx-Epi_GEMs-V514
Genes (46): PDLIM4, WAPL, WDR54, ATF7IP, PHF8, RGS5, ASPHD2, IRF7, ZNF37A, NIBAN2, HAL, STIM1, C19orf38, CCDC186, SPAG9, KLHL36, MGRN1, WDR26, MME, FUCA1, CSNK1G3, ITPKB, UBE2G2, MYL5, PHF3, CCNB2, CHMP6, SEL1L, RPA1, GABARAP, PLPP5, RPTOR, CMIP, TMEM164, ZNF277, SMIM1, CDH13, PACS1, UCHL1, NAA25, LMO7, SGSM3, HPS1, HELQ, SLC35E3, SHC1

Column: pcbi.1010761.s009.xlsx-Epi_GEMs-V515
Genes (45): CDK5RAP1, ARID3A, MB, ZDHHC6, DEFB4A, FAR1, AFAP1L2, ENPP4, SLC35E1, HELZ2, WDR83, CD38, USP12, CSKMT, POFUT2, SMAD7, ZC3H4, HERC1, HRH2, EHBP1L1, KPNA6, RNF125, STXBP3, LRP1, SPRR1B, ZBTB40, LIMA1, SPRR2D, USP10, OCLN, SPSB2, HPGD, ETNK1, NR4A1, ADAM12, EPHA2, ARHGAP27, ZMYND11, SH3YL1, RASD1, RNF113A, CLK4, SMAGP, LPCAT4, OASL

Column: pcbi.1010761.s009.xlsx-Epi_GEMs-V516
Genes (45): CHD3, NOTCH3, FSAF1, TRIM33, RFX5, ZNF28, SETD5, CD81, HPGD, MYL2, AKR1C2, IRAK4, AGL, CDC42EP4, PPP1R12C, CALCOCO1, TAFA2, IRF9, ZBED6, VCAN, OPN3, MLLT6, MARCKS, AGFG1, CTBP2, SPEN, ADM5, SP3, STK11, LYPD2, MLXIP, PNPLA8, FBRS, FBXL5, SPHK1, ARRDC4, MAPKAPK2, LETMD1, LDLR, NPC1, RFX2, SLC16A3, PRICKLE4, TNFRSF18, ZFHX3

Column: pcbi.1010761.s009.xlsx-Epi_GEMs-V517
Genes (45): MAP3K7, CXCL6, WDR73, MSRB1, PSMA6, CBX4, DHRS1, GMFB, INAFM1, DYNC1LI2, FAM199X, SQLE, DPYSL2, PDK1, SPRR2G, FSAF1, MT1M, SUCO, BTG1, PURB, GSTM3, MEF2A, GABRP, GALNT6, TFRC, KIAA1958, FOSB, NAIP, MTRFR, NFAT5, PCID2, VSIG4, RALGDS, TNFRSF10A, BTBD7, KLF2, CNKSR3, KCTD20, ELL, RAB13, GTF2B, SGK3, TTF1, STX17, GNL3L

Column: pcbi.1010761.s009.xlsx-Epi_GEMs-V518
Genes (45): SEMA4A, TMTC1, FAM174B, NEDD9, APOE, HSH2D, DDX3Y, YLPM1, ADTRP, KDM4C, BBIP1, CD96, EFR3A, ZNF91, GABRP, GTF2IRD2B, GDF15, ZNF264, WASHC4, CCNB2, PPM1A, STK38L, SH2D1A, PCGF3, MAP9, CRABP2, EXOC3, ING1, RAB13, DGCR2, NUPR1, KRIT1, ZNF568, NUDT16, CTSC, YY2, METTL3, FXYD1, CPSF7, CEP78, ALDH1A1, CREB1, LAMC1, IFITM1, NCF1

Column: pcbi.1010761.s009.xlsx-Epi_GEMs-V519
Genes (47): BRCC3, DTX3, HIPK1, PRRT2, SMYD4, CC2D1A, IVNS1ABP, ZEB2, ARFGEF1, CHM, TANGO2, SPNS2, HAS2, ZMYND8, RPRD2, TMEM45A, NUP50, ZNF700, ZNF224, KIF3A, HAUS2, DRAM1, TIAM1, PREPL, TUBB2A, SAP30, BLTP2, FNDC3B, MBD3, MGLL, CLCA2, FRMD4B, TRIM21, GJB2, TBC1D19, TPPP3, GPC3, TOP2A, UBR5, EDEM1, TCAP, FAM76A, IRF2BP2, CCDC91, CXCL17, ZNF644, WASHC4

Column: pcbi.1010761.s009.xlsx-Epi_GEMs-V520
Genes (44): IL7R, KCTD13, EPHX2, ANKRD17, DAPP1, SF3A1, NOL12, SH3BGRL2, UBXN7, EGR2, AFTPH, B3GNT5, MED17, CHSY1, LDLRAD4, ATXN7, ADGRL2, DTNBP1, TMEM245, SAMD4B, HACD4, TNNC2, SWSAP1, TNFAIP2, ZMYND8, SNN, SLC25A38, EZH1, RNF138, ACSS2, TMT1A, TEPSIN, FAM8A1, ADNP2, AP5Z1, TTBK2, SC5D, KLHL3, CTSB, DKK1, CRIP2, ZNF549, PTP4A3, PRMT2IP

Column: pcbi.1010761.s009.xlsx-Epi_GEMs-V521
Genes (49): TRIM73, KMT2D, SLC2A6, WDR26, ARHGAP29, MED29, USP33, NBPF14, MARK2, TUBB4B, MAP3K1, MAP1A, YBEY, BICD1, TTC22, ZNF512, RHOT1, ATF7IP2, AKR1C1, ZNF91, SH2D3A, A2ML1, TNFRSF18, ANGEL2, VWF, OLFML2A, ICAM1, CXADR, BRD10, ZNF626, RBM26, LAMB2, STX17, SH2D2A, IRAK1, ZCCHC7, RIPK2, PUM1, SLC20A1, HIC2, LYRM9, UBE2Q1, ETV6, XPC, AP1S3, MAST4, ADGRE1, ATG9A, ZNF703

Column: pcbi.1010761.s009.xlsx-Epi_GEMs-V522
Genes (49): S100A4, AGPAT3, SLC2A4RG, VPS13A, RAB24, SLFN13, TLK1, ZNF821, PRR7, MPZL3, CMC1, DNAAF1, SLC2A1, KLK10, SLC7A7, BROX, IER5, B4GALT1, CYB5R5, TNRC6A, ABCA1, FBXO31, RTP4, MAGEH1, PRKAB2, STATH, KDM6B, PWWP2A, DTX3, MGST2, CSNK1G3, CENPM, CCAR2, LIX1L, ACSL1, LRCH3, TNNI2, IGFBP5, SMCR8, SYP, KRT16, RAB21, PIEZO2, TPM1, YTHDF3, APOBEC3C, PEX39, IL1A, TUBD1

Column: pcbi.1010761.s009.xlsx-Epi_GEMs-V523
Genes (46): ZC3H18, PTPN12, TAS2R14, PLK2, BACE2, DPYD, C1orf21, C12orf60, CBX7, UBA7, LCN2, VPS53, NFKB1, TUBGCP5, LRP2BP, MED13, MT2A, JMJD6, CCDC91, ARSA, CABLES2, TMEM170A, H3C10, ZNRF1, TAOK2, WDR26, SH3YL1, LIMA1, PXN, RC3H2, ASAH1, ZNF830, NKD2, USP47, RORA, TIGD7, BCL2L11, SPEN, RAB27B, RPRD1A, SH2D3A, RASD1, OAS3, SPATA13, ARHGAP18, CNKSR3

Column: pcbi.1010761.s009.xlsx-Epi_GEMs-V524
Genes (49): MINDY2, ENO3, C1orf174, DCTN4, ZNF83, CST7, ANO6, WRN, C6orf136, ZNF605, SLC2A11, NAP1L5, DNAAF9, PROK2, ZNF524, KRT14, DDX19A, FASTKD5, GNS, DNAJC10, ATF7IP, AZGP1, DIS3, SLC43A2, HMGB2, ZNF773, RESF1, MR1, HBB, TRANK1, ZNF527, TBPL1, WWC3, MPZL3, FAM184B, GLYR1, RAB21, NR4A2, KIDINS220, UQCC5, MYL5, AREG, CNPPD1, ADAM17, COL4A1, DENND4B, HIP1R, KIF22, HYCC2

Column: pcbi.1010761.s009.xlsx-Epi_GEMs-V525
Genes (44): RDH11, LAMP3, ZNRF2, ENPP2, CRYAB, PLXNB2, TMEM204, NGDN, EXOC2, EFNA1, UPF3B, TYMP, WDR26, MXI1, ZNF48, PPIP5K2, CUL4A, NOXA1, ZKSCAN1, CCDC3, POLR1F, ZNF467, OLR1, NDE1, SNX9, ATG9A, NR2F2, ALS2, IL6R, KMT2D, ASXL1, H1-0, ERMP1, ACAT1, BHLHE40, MMP9, TRIM14, RUNX1, CAMTA2, SETX, PDE7B, DHX58, PRR5, FBXO3

Column: pcbi.1010761.s009.xlsx-Epi_GEMs-V526
Genes (47): SDR39U1, CTHRC1, SERPINB3, MTSS1, GNB5, MDK, KDM6A, UTY, UAP1, ZKSCAN3, AFF1, ZBTB11, FTL, ARL4A, MRE11, MYL11, EIF5A2, CHD3, SH2D3C, AGFG1, PHF6, SYNE2, CAV2, PABIR2, KDM4B, LENG1, ZRANB1, UPF3B, ZBTB18, USP11, ABCA2, KAT8, SMAD3, PDE4D, MAPKAPK2, SLC27A3, CATSPER1, GNG11, CA13, ERMP1, GNA13, PKN2, PALMD, DYRK1A, FZD10, GAK, EED

Column: pcbi.1010761.s009.xlsx-Epi_GEMs-V527
Genes (42): TMX3, MAP4K2, RPA1, NOL12, SNX13, USPL1, FEM1B, NACC2, KAT7, IGSF8, TMEM170B, TRPS1, IKBKB, ZNF77, RAB30, C21orf91, THSD1, NPAT, BCAT1, TCTN3, DMAC2L, PLAAT2, ATXN2, RASA2, PELI1, C12orf75, GNPAT, NDE1, THY1, PIEZO1, AP4S1, FBXO11, RALGPS2, TRAFD1, TOGARAM1, FBXO32, VRK3, CMKLR1, GTF3C1, NECTIN4, XIAP, STAT6

Column: pcbi.1010761.s009.xlsx-Epi_GEMs-V528
Genes (44): NUMA1, HELQ, IGFBP5, DNASE1, H4C8, ZNF703, ADARB1, TNFRSF25, TUBE1, CLIC3, DHX57, SFR1, SHLD1, CCDC142, PLAT, SOSTDC1, VPS26B, MTRFR, SH2D3A, MICAL3, LFNG, LPIN2, OPA1, NBR1, SOCS1, SERINC5, DENND11, NIBAN2, ZBED5, TLNRD1, METTL17, SAMD9, PABIR2, ABCC10, CNOT4, SAMD8, ZNF394, CDKN2AIP, RNF141, PPP1R3F, TXNRD1, CWF19L2, PSEN1, MED1

Column: pcbi.1010761.s009.xlsx-Epi_GEMs-V529
Genes (47): MMP14, DYRK2, CXXC5, VPS36, TRMT6, DDX19A, PPP4R3B, BCL6, ACKR4, UBN2, TOPORS, DHRS1, DENND2C, CSTF2T, CDC20, C2orf76, OSM, PTGER2, SPTBN1, PLCL1, ZNF155, ASTE1, TSPAN1, LYRM1, LENG8, MX2, ATOSA, MFAP2, ST6GALNAC6, RIF1, RPRD2, DCN, MLXIP, KIF13B, ICOSLG, SPEN, UBXN7, NEXN, ACE, ARHGAP1, CREB1, STC2, ATR, RNF44, RPS27, EDN1, ID4

Column: pcbi.1010761.s009.xlsx-Epi_GEMs-V530
Genes (47): FTL, PEAR1, IQSEC1, COL1A2, OLFML2B, TFDP2, AKAP8, TTC39B, SUN1, PATJ, ESYT2, CLMB, WFDC2, RCAN1, PRSS27, COL4A2, ELMOD3, CTHRC1, YTHDF3, TMEM40, APOE, INSR, WWP1, SERPINB5, ZNF544, ZNF703, CDK6, PCIF1, CUL3, TNFRSF25, KBTBD3, MMP14, USP47, EFR3A, BMAL1, KCNK6, TPM2, CCDC142, SLAMF7, CDK11A, SEC16A, CDK19, FBXO32, CKAP2, PRELP, RCOR3, SH3BGRL2

Column: pcbi.1010761.s009.xlsx-Epi_GEMs-V531
Genes (49): SYS1, CRCP, OSCAR, CTBS, FEM1B, INTS6L, FUOM, SLN, MAFF, METTL17, NCF1, RORA, ABCD4, FBXO44, EXOC1, STEAP2, PEX26, TTLL3, IL10RA, VIPR2, SNAP47, BOD1L1, H4C5, SLC5A3, CCR2, KIF22, PRR5L, CKB, ME2, ANKRD36, SYNGR1, DHX30, AQP3, KRABD5, RUNX3, HSPG2, AHNAK2, MAP4K4, GM2A, AP4S1, FOLR2, CAVIN3, CMTM4, VEGFA, TUBGCP4, PCYT2, CDCA7, CDAN1, BTN2A1

Column: pcbi.1010761.s009.xlsx-Epi_GEMs-V532
Genes (47): H1-4, MSL2, CLCA4, SPOP, BEST1, TOP2B, FAM221A, PURA, TP53INP1, EFNA5, REL, TNFSF14, ANKRD17, MAGIX, GAS6, AMY2B, URI1, USP7, DHX30, ZDHHC21, CLDN15, ZSCAN25, RETREG1, CLCA2, ERAP1, D2HGDH, RRAD, TENT2, CTBP2, FAM13A, ASB2, PRKD3, NOL10, MTRFR, CHMP7, SVIL, BLOC1S6, LGMN, NAMPT, RABGAP1, OTUD1, NACC2, JADE2, APOL2, ZNF641, LHPP, MBOAT7

Column: pcbi.1010761.s009.xlsx-Epi_GEMs-V533
Genes (47): PAFAH2, PAQR8, CPSF2, PTBP2, CCDC82, MIIP, CDKN2D, CA11, RHOQ, RB1, ZNF329, NPL, ISG15, HSH2D, LDLR, IL13RA2, TOX2, TCHP, ATP2B1, SUCO, EXOC8, TLE3, TMEM106B, MRPS31, JADE2, SLC2A3, ENG, VPS37B, MAP4K4, RHBDD1, FAM219B, USP10, PDS5B, CCP110, BMPR2, STAT6, C2, STARD4, DUOX1, SLC38A10, CCDC28A, MEPCE, XPC, ZFX, ZNF799, XBP1, RNF170

Column: pcbi.1010761.s009.xlsx-Epi_GEMs-V534
Genes (45): ETFBKMT, OMA1, ADGRF1, EEIG1, PPP1R10, ATG14, CKLF, CYB561D2, RXRB, MKNK2, CWC25, EXOC1, FBXW8, ZNF747, FAM111A, KLHL24, ABAT, USP49, CD200, PRKAB2, FANCB, RBL1, MSRB1, PRKCD, NIBAN1, EGR1, QSOX1, NUPR1, MAP3K11, TACC3, TANGO6, SCN9A, ITPRID2, CLEC7A, SCYL3, ZNF274, L1TD1, FBXL20, KMT5B, EIF3C, SPRR2D, PTGS2, GABARAPL1, SLC71A2, SEMA4F

Column: pcbi.1010761.s009.xlsx-Epi_GEMs-V535
Genes (48): ZFP82, KIF22, ITM2C, WDSUB1, ITFG1, NSG1, ZNF507, ZNRF2, MYCL, RXRA, SF3A1, POLL, KIAA0232, SBK1, ARMH1, C18orf32, FOSL2, TSC2, TMEM168, RNF103, RHBDF2, MRPL38, MIIP, CTBP2, CD69, GABRP, OAS3, BACH1, H3-5, COL1A1, STX12, RPS6KA5, HMGCR, FEM1A, PPIC, NSUN5, PDE4D, G0S2, TLR2, ASB7, NEIL2, TOR1AIP1, FLOT2, XPC, PRR14L, HAUS3, ETNK1, TIPARP

Column: pcbi.1010761.s009.xlsx-Epi_GEMs-V536
Genes (44): SLF1, CERT1, CCDC71L, GLUL, TRAFD1, HIPK3, CCL3, RAP2C, TMEM80, SLC71A2, MTMR9, ZNF638, SMCHD1, DCAF1, GSK3B, SERINC2, LIPA, PLEKHG3, PNP, TOB1, CUL9, ID1, HES4, SP1, SYNGR1, ITGA4, SLCO2B1, ZNF439, HINFP, UAP1, SENP6, RHOJ, SLMAP, NIBAN1, PPIL2, WDR82, PDPK1, MVD, QTGAL, JUP, PTP4A3, HEY1, SPHK1, PITPNM1

Column: pcbi.1010761.s009.xlsx-Epi_GEMs-V537
Genes (47): CMC1, TIE1, H4C16, GALNT6, MGA, LCAT, HERC3, ITGAE, MMD, SETD7, NIPBL, RLN1, WDFY2, GNPAT, NPEPPS, MVD, ASPSCR1, SULT1A3, NNMT, RNF24, PLEKHA1, MX1, PSPC1, MEX3C, REV3L, SEC23A, CRYZL1, GRB10, FAM78A, GPATCH2L, E2F3, SLCO4A1, FGF7, TAF13, SMG7, UBE2Q1, FOXO3, SH3BP2, FAM43A, RNF141, KANSL2, ATXN7L3B, TBC1D15, SH2B1, PIK3CB, ORC4, GATAD1

Column: pcbi.1010761.s009.xlsx-Epi_GEMs-V538
Genes (40): VIRMA, EHBP1L1, HELZ2, SYNGR1, NR3C1, CTTN, BCL2L1, APBB1, EGLN3, TXN, POGZ, PLAAT2, SUN1, UHRF2, DLG4, DMXL1, PIKFYVE, CAMTA2, CHD3, RELCH, ASCC3, DOCK11, THY1, SNAP47, ANKFY1, CCDC91, IRF2BPL, GPR35, APPL1, CXXC1, ASXL2, KAT6A, GCHFR, STX12, VPS13A, KIAA1143, MAL, UFL1, MIA2, ALG13

Column: pcbi.1010761.s009.xlsx-Epi_GEMs-V539
Genes (47): CFL2, RAB1B, UGDH, CTSZ, MAN1A1, PRRT3, LACTB, ZBTB38, SLC7A5, NLRX1, SERTAD3, PXN, RAB3D, GALNT1, CEPT1, PFN2, OAS3, SMAD4, ETV6, APBA2, MLLT6, ZDHHC7, DAPP1, FOXO3, UBLCP1, ZCCHC10, C19orf33, MAN2C1, ZFR, GPAT4, UBE4A, TNFRSF4, SCYL2, SLCO3A1, SERPINB5, C2, ANKMY1, WDR26, ARID3A, U2AF1L4, GSE1, KRI1, MDM2, POLR2M, SOD3, FKBP11, DNAJC10
